Source: Rummagene, which extracts columns of genes from supplementary tables. Genes are given as human symbols even where the study used another organism, and not in the table's order.

Genes (31): CXCL8, IFNB1, IFIT1, IRF9, VEGFC, CXCL1, IL1B, CD38, CCL5, IL13, ATF3, OAS1, FLT1, CDKN1B, IDO1, TLR3, CLDN1, IL13RA1, CXCL9, ISG15, TGFB1, TNFSF10, MAP3K3, OAS2, PCNA, CASP1, CSF1, CASP9, IRF7, ISG20, FGF2
Column: v1.xml-Table_1-Gene_Symbol

Paper: PMC3115474
